Paper: PMC13356870
Gene lists read by software from the paper's tables and supplementary files (Rummagene). Names were converted to human gene symbols, whatever the organism studied; row order is not kept.

Column: v1.xml-Table_2-Gene
Genes (6): UGT8, CDIP1, CALD1, MX1, ANK2, PDE2A
